Paper: PMC12197458
Source: Rummagene, which extracts columns of genes from supplementary tables. Genes are given as human symbols even where the study used another organism, and not in the table's order.

Column: viruses-17-00831.nxml-Table_2-Unnamed_0
Genes (6): YTHDF3, METTL3, ALKBH5, YTHDF1, YTHDF2, METTL14
